Paper: PMC11631260
Gene lists read by software from the paper's tables and supplementary files (Rummagene). Names were converted to human gene symbols, whatever the organism studied; row order is not kept.

Column: additional_file_1_bbae638.xls-Table_S14-Gene
Genes (105): CRYAB, ALDH2, TACSTD2, ITGA7, PTPRH, UVRAG, ZFP36, SNAI1, TAP1, RNF26, PTGER4, KLF4, MAX, DIABLO, SAT2, HIP1, CAVIN3, ENKUR, ZNF217, FZD4, EPHB4, GJB2, LMNA, SLC67A1, BCL2L2, ATAD1, CALCOCO1, VSIR, LOXL4, RAB38, SEPHS1, HNF4A, PTGS2, FTH1, NOD2, MAPK3, CACNA1G, MUC1, VDAC2, CXCR5, KMT2A, PNN, TIAM1, KAT6B, CORO1B, COPS6, SOX9, WEE1, KISS1, SOCS1, SERPINH1, PER3, ATN1, CBX5, CXCL2, COMMD3-BMI1, H2AJ, BMI1, CD82, CKAP4, HNRNPA1, STIM1, TMEM25, PCDH7, C10orf143, HFE, TRIM68, DIXDC1, PRF1, HKDC1, LEPR, TNFSF13, FJX1, ACCS, BIRC3, PITX1, PDLIM4, TAP2, ANGPTL4, BCL2L11, SMAD6, IL6R, S100P, UCP2, SYT7, FOS, FZD7, RASSF7, CDKN1A, IL12B, THBS1, CCDC34, TET1, DEPP1, VIM, DNMT1, UNC5B, ANKRD1, EPHB3, KAT5, CYP2E1, FGF19, VEGFA, MCC, APOE
